Paper: PMC8250252 (part 1 of 9)
Gene lists read by software from the paper's tables and supplementary files (Rummagene). Names were converted to human gene symbols, whatever the organism studied; row order is not kept.

Column: PMIC-21-2000279-s005.xlsx-List_of_DAPs-Unnamed_3
Genes (173): ADGRG2, AFP, AGA, AGT, ALB, ALDH1A2, APLP2, APOA1, APOA2, APOE, ASGR1, ATP23, ATP5PF, ATP6V0A4, ATXN7L3B, AURKA, BAG4, BCAR3, BLOC1S4, BPIFA2, BST2, C12orf43, CAMK1D, CAPG, CAV1, CCDC22, CCK, CD55, CD59, CDS1, CEBPA, CHURC1, CISD3, CIT, CLU, COA4, COL5A1, COMMD6, COQ6, COXFA4, CPM, CTSL, CXCR4, CYBA, DBI, DCAF13, DCDC1, EPHA2, F10, F3, F5, FAU, FMNL1, FOLR1, FOXJ3, GCNT3, GMNN, GNB4, GPC3, GSTM1, GYG1, H1-1, H1-2, H2BC21, H3-3A, H3C15, HAUS1, HAUS5, HAVCR1, HECTD4, HELLS, HKDC1, HLA-B, HLA-C, HMGCLL1, HPGD, HTRA1, IDI2, INSL4, ISYNA1, ITGA3, ITPKA, KRT80, LAMA3, LAMC2, LPL, LRP2, LRRCC1, LTBP1, LY6K, LYPD3, MAP2K6, MED28, MICALL2, MORF4L2, MRPS24, MTRR, NAB1, NCAPD3, NEU1, NEXN, NKIRAS2, NOP10, NPEPL1, NUSAP1, NVL, OAT, P3H1, PLA2G2A, PLA2G4A, PLSCR1, PODXL, POFUT2, POLR2F, PPP1R14A, PPP6R1, PRIM2, PRMT5, PRSS21, PSAP, PXDN, RALGAPA2, RBP4, RHBDD2, RHOA, RIOK2, RNF220, RRM2, S100P, SCD, SCRN3, SDC4, SDHAF2, SDHAF4, SELENOW, SERF2, SERINC1, SFXN4, SHH, SLC16A7, SNCA, SNCG, SOX11, SPC25, SPG7, SPINT2, SSR2, STAG1, SYF2, TF, TGFB1I1, TGFBRAP1, TIMM8A, TIMM8B, TK1, TMBIM6, TMOD2, TNFAIP2, TPM4, TSPYL1, TSTD1, TTR, TYMS, UBE2C, UBL5, UQCRH, USP16, USP36, UXT, VPS35L, VTN, ZBTB7A, ZNHIT2

Column: PMIC-21-2000279-s005.xlsx-List_of_DAPs-Unnamed_4
Genes (1414): AAGAB, AAMP, ABCB1, ABCB4, ABCC1, ABCC3, ABHD10, ABI2, ABT1, ABTB2, ACADSB, ACADVL, ACAT1, ACAT2, ACBD6, ACLY, ACOT13, ACSL1, ACTN4, ADAM10, ADAMTS1, ADARB1, ADCK1, ADD1, ADGRG1, ADGRG6, ADISSP, ADPGK, ADPRH, AGA, AGAP3, AGO2, AIDA, AIG1, AIMP1, AK6, AKAP11, AKAP8L, AKAP9, AKR1B1, AKR7L, AKT1S1, AKT2, ALAD, ALDH16A1, ALDH1A1, ALDH1L1, ALDH2, ALDH3A2, ALDH6A1, ALMS1, ALPK2, ALPL, AMD1, AMFR, AMMECR1L, ANAPC2, ANAPC4, ANAPC5, ANGEL1, ANKLE2, ANKS3, ANLN, ANP32E, ANTKMT, ANXA2, ANXA7, AOX1, AP2B1, AP3M1, AP5Z1, APBB1, APLP2, APOB, APOBEC3C, APOBEC3G, APOE, APOH, APOO, APP, APTX, AQP1, AQR, ARB2A, ARF4, ARGLU1, ARHGAP1, ARHGEF11, ARHGEF28, ARHGEF5, ARK2N, ARL2, ARMC10, ASAH1, ASAP1, ASF1B, ASTN2, ATAD2, ATAD3A, ATAT1, ATF6, ATG101, ATL1, ATN1, ATP1A1, ATP1B3, ATP2B4, ATP5F1D, ATP5MK, ATP6AP1, ATP6AP2, ATP6V1C1, ATP6V1D, ATP6V1E1, ATP6V1H, ATPAF2, ATRN, ATXN2, ATXN2L, AURKA, B3GALT6, B4GALT7, BABAM1, BAD, BAG3, BAG4, BBS7, BCAR1, BCAS2, BCCIP, BCL2, BET1L, BHLHE40, BID, BIN1, BLM, BLMH, BLOC1S4, BLTP3A, BLVRA, BMP1, BNIP3, BORCS6, BPNT2, BRCA2, BRD4, BTBD1, BTBD2, BTD, BTF3, BUB1B, BUD13, BZW1, BZW2, C10orf88, C15orf40, C17orf75, C1orf198, C2orf69, C5orf15, C5orf22, C7orf25, C8orf33, CABIN1, CACNG6, CALR, CAMK1D, CAMSAP1, CAMSAP2, CANT1, CAPNS1, CASC3, CBLL1, CBR4, CBX5, CCDC86, CCDC88C, CCND1, CCND3, CCNH, CCNL1, CCNYL1, CD2BP2, CD40, CD44, CD46, CD59, CD63, CD70, CD81, CD9, CDC123, CDC16, CDC23, CDC42EP3, CDC45, CDCA5, CDCA7L, CDH17, CDH6, CDHR2, CDK12, CDK13, CDK16, CDK5RAP3, CDKN1A, CDKN2AIP, CDKN2C, CDKN3, CENPF, CENPH, CENPI, CENPS, CENPV, CEP170, CEP350, CEP55, CERCAM, CERS5, CETN2, CGGBP1, CHAF1B, CHAMP1, CHCHD10, CHD1, CHD2, CHD3, CHKA, CHLSN, CHMP3, CHMP5, CHP1, CHPF, CHRDL1, CHSY1, CHUK, CHURC1, CIAO2B, CIP2A, CISD2, CKAP4, CLASP2, CLCC1, CLCN3, CLIC4, CLIC6, CLIP1, CLIP2, CLPTM1, CLPX, CLSTN1, CLTA, CLTC, CLTCL1, CMC4, CNIH4, CNOT10, CNOT12, CNOT9, CNTN1, COBL, COG2, COG4, COG6, COG7, COL10A1, COL18A1, COL4A1, COL5A1, COL6A1, COL6A2, COLEC12, COMMD4, COMMD6, COPS4, COPS6, COPS8, COQ8A, COQ9, CORO1C, COX16, COX4I1, COXFA4, CPM, CPNE2, CRAT, CRKL, CROT, CRTC1, CRTC2, CRTC3, CRYL1, CSNK1D, CSRP1, CST3, CSTF2T, CTH, CTNNA1, CTNNB1, CTNNBL1, CTR9, CTSD, CTSL, CTTNBP2, CYB5R3, CYBA, CYCS, CYP20A1, CYP27A1, CYP3A5, CYP51A1, D2HGDH, DAG1, DAP, DAP3, DBNL, DBT, DCAF8, DCDC2, DCXR, DDB1, DDI2, DDOST, DDX11, DDX31, DDX47, DDX52, DEGS1, DENND10, DENND4B, DENND5A, DEPTOR, DERA, DERL1, DGCR8, DGKE, DHFR, DHX40, DHX8, DLST, DNAAF10, DNAAF5, DNAJA3, DNAJC16, DNAJC2, DNAJC8, DNM2, DNMBP, DNMT3A, DNPEP, DNTTIP1, DOCK6, DPAGT1, DPM1, DPP3, DPYD, DPYSL4, DR1, DSG2, DTWD2, DTYMK, DUS3L, DYRK1B, ECD, ECE1, ECH1, ECHDC1, ECHS1, ECT2, EDEM3, EED, EEF1AKMT2, EEF1B2, EEF2KMT, EFEMP1, EFHD2, EFTUD2, EGFR, EIF1, EIF2A, EIF2B1, EIF4B, EIF4EBP2, ELK3, ELP2, EMC6, EMC8, EMD, EML1, ENAH, ENOSF1, EOGT, EPCAM, EPHA2, EPHA7, EPHB4, EPHX1, EPM2AIP1, EPN1, EPN2, EPN3, EPS8L2, ERBB2, ERCC2, ERCC6, ESCO1, ESCO2, ESD, ESPL1, EVA1A, EVI5, EXOC6B, EXOC7, EXT2, EYA4, FADS1, FAM169A, FAM184A, FAM221A, FAM32A, FANCD2, FANCI, FAR1, FARSA, FASTKD2, FBL, FBLN1, FBXL18, FBXL8, FBXO22, FBXO3, FBXO30, FBXO4, FBXO7, FDFT1, FDPS, FDX2, FGFR1, FHL2, FIP1L1, FKBPL, FLNB, FLOT2, FLVCR1, FMNL2, FN1, FN3KRP, FNDC3A, FOXRED1, FPGS, FSAF1, FSTL1, FTO, FUBP1, FUCA1, FXR1, FYTTD1, FZD2, G3BP2, GAA, GABARAPL2, GALE, GATAD2B, GBA1, GBP1, GEM, GGA2, GGCX, GHITM, GJB4, GLB1L3, GLDC, GLG1, GLI2, GLMN, GLRX3, GLRX5, GLS, GLT8D1, GLUD1, GLUL, GLYR1, GM2A, GMPS, GNAS, GNL3L, GNPDA2, GNPNAT1, GOLGA5, GOLGA7, GOLIM4, GOLM1, GORASP1, GPALPP1, GPBP1, GPC1, GPC4, GPCPD1, GPN3, GPNMB, GPRC5A, GPRIN3, GPS1, GPSM1, GPX8, GRAMD1A, GRN, GSTZ1, GTF2A2, GTF3C6, GTPBP4, GUSB, H1-2, H1-3, H1-4, H2AC21, H2AZ2, H2BC1, HABP2, HAT1, HAX1, HDGFL2, HDGFL3, HDHD3, HEBP2, HELB, HELLS, HIBCH, HIF1A, HIF1AN, HIP1R, HKDC1, HLTF, HMG20B, HMGCL, HMOX1, HMOX2, HNRNPA2B1, HNRNPDL, HNRNPR, HOGA1, HOMER1, HP1BP3, HPF1, HS1BP3, HS2ST1, HSD17B11, HSD17B2, HSD17B7, HSP90B1, HSPA13, HTRA1, HYCC1, HYI, IAH1, IDE, IDH1, IDH2, IDI1, IDNK, IER3IP1, IFIH1, IFIT5, IFT172, IGFBP2, IGFBP3, IGFBP6, IGFBP7, IK, IKBIP, IKBKG, IL1RAP, IMPA1, INO80, INO80B, INSIG2, INTS10, INTS11, INVS, IPO11, IPO5, IPO8, IQGAP1, IQGAP3, IRGQ, ISG20L2, ITCH, ITFG1, ITGA1, ITGA2, ITGA3, ITGB4, ITGB5, ITM2B, ITM2C, ITPRID2, IVNS1ABP, JAK1, JCAD, JPT1, JPT2, KANK2, KATNA1, KATNAL1, KCMF1, KDM4A, KDR, KIDINS220, KIF11, KIF20B, KIF22, KLHL7, KNSTRN, KPNA2, KPNA3, KPNA4, KRT8, KRT81, KYAT1, KYNU, LACTB2, LAD1, LAMA4, LAMB2, LAMC1, LAMTOR2, LAPTM4A, LAS1L, LASP1, LCLAT1, LDAH, LDHA, LGALS3BP, LGMN, LIG1, LIG4, LIMA1, LIMD1, LMAN2, LMBRD2, LMCD1, LMNB2, LPCAT2, LPCAT4, LPP, LRP1, LRPAP1, LRPPRC, LRRC57, LRSAM1, LSM3, LSM5, LSM6, LSS, LTN1, LUZP1, LYN, LZIC, MAD1L1, MAD2L1, MAGED2, MAGI1, MAIP1, MALT1, MAN1B1, MAN2C1, MANF, MAP1LC3A, MAP2, MAP2K4, MAP2K5, MAP3K2, MAP4, MAP4K5, MAPK12, MAPK7, MAPRE2, MARS2, MAVS, MAX, MBD2, MBD4, MBLAC1, MBLAC2, MCAM, MCL1, MCM2, MECP2, MED14, MED16, MED19, MEF2A, MEX3D, MFN2, MGAT5, MGRN1, MGST3, MIB1, MICAL3, MICU1, MID1, MIER1, MIER2, MIF, MINDY3, MIOS, MIS18A, MITF, MLF2, MMUT, MOB1B, MOB3A, MOB4, MORC3, MORC4, MORF4L2, MPC1, MPG, MPRIP, MPV17L2, MRFAP1, MRNIP, MRPL10, MRPL11, MRPL14, MRPL21, MRPL27, MRPL40, MRPL41, MRPL53, MRPL57, MRPL9, MRPS12, MRPS14, MRPS17, MRPS21, MRPS34, MRRF, MRTFA, MSH3, MSMO1, MTA1, MTCL1, MTR, MTRES1, MTX1, MVD, MYCBP, MYCBP2, MYL6B, MYO1B, MYO1E, MYO7A, MYO9A, N4BP1, NAA30, NAB2, NAF1, NAPA, NASP, NBEA, NBEAL1, NCAM1, NCDN, NCKAP1, NCOA1, NCOA4, NCOA5, NCSTN, NDC80, NDRG1, NDUFA11, NDUFA8, NDUFA9, NDUFAF5, NDUFB3, NDUFB5, NDUFS6, NDUFV1, NDUFV3, NEB, NEK6, NELFB, NGF, NIBAN1, NKAPD1, NKRF, NME1, NME2, NMRAL1, NOL11, NOL12, NOL8, NOLC1, NOP2, NOP56, NPC2, NPHP3, NPNT, NR6A1, NRBF2, NRDC, NRP2, NSD1, NSDHL, NSMCE1, NT5C2, NT5DC1, NTN4, NUBP1, NUCKS1, NUCLEOLIN, NUDCD3, NUDT12, NUDT16L1, NUDT3, NUDT4, NUP133, NUP35, NUP42, NUP58, NUSAP1, OAS3, OAT, OGA, OGFR, OGG1, OPA1, OPA3, OS9, OSBPL2, OSBPL6, OSBPL8, OSMR, OSTF1, OSTM1, P2RX4, P3H4, PACS1, PAFAH1B2, PAIP1, PAK2, PALD1, PALM2AKAP2, PANK4, PAPOLA, PARP12, PARP14, PARP4, PARVB, PAX6, PAX8, PBXIP1, PCBD1, PCBD2, PCBP4, PCLAF, PCLO, PCM1, PDAP1, PDCD2L, PDCD4, PDCD6IP, PDCL3, PDE12, PDF, PDGFC, PDGFRB, PDLIM2, PDLIM4, PDPK1, PDS5B, PEAK1, PEX5, PFDN1, PFKL, PGAM5, PGD, PGLS, PHC2, PHF12, PHF20L1, PHF5A, PHKA1, PHYH, PHYHIPL, PI4K2A, PIK3CA, PIP5K1A, PITPNA, PITPNB, PITRM1, PJA2, PKMYT1, PLAAT3, PLBD2, PLCB3, PLCG1, PLEKHA2, PLEKHA7, PLEKHF2, PLEKHM2, PLK1, PLP2, PLS1, PLXDC2, PLXNA1, PLXNB2, PMM1, PMPCB, POFUT4, POLD3, POLE3, POLR1E, POLR1G, POLR2G, POLR2M, POLR3F, POM121C, POMGNT1, POP1, POR, PPFIA1, PPID, PPIG, PPIH, PPOX, PPP1R14B, PPP1R18, PPP1R2, PPP1R35, PPP1R9B, PPP2R1A, PPP2R1B, PPT1, PRC1, PREPL, PREX1, PRKAA2, PRKACA, PRKAG1, PRKAR2B, PRKCZ, PRMT1, PRORP, PROS1, PRPF18, PRPF8, PRR14, PRSS23, PSAP, PSAT1, PSMB1, PSMB3, PSMC3, PSMC3IP, PSMC4, PSMD10, PSMD2, PSMD9, PSPH, PTBP2, PTCD2, PTDSS2, PTK2, PTOV1, PTPN11, PTPN2, PTTG1IP, PUF60, PUM3, PVR, PXDN, PXN, PYGO2, QDPR, QRSL1, QSER1, QSOX2, R3HDM4, RAB11FIP5, RAB12, RAB2B, RAB3IL1, RAB5B, RAB5C, RAB6A, RAB7B, RAB8B, RABGAP1L, RABIF, RABL2B, RABL3, RAD23B, RAI1, RAI14, RALGAPA1, RALY, RANBP6, RAPH1, RASA3, RASAL2, RBBP6, RBM47, RBMS1, RBMS2, RBMX, RBP4, RC3H1, RCAN1, RELCH, RELN, RFC3, RFT1, RFX1, RHBDF2, RIC8A, RIN1, RING1, RMDN1, RMP64, RND3, RNF113A, RNF214, RNF220, RNH1, ROMO1, RP2, RPA2, RPAP2, RPE, RPL13, RPL28, RPL31, RPL38, RPRD1A, RPS15, RPS21, RPS27A, RPS28, RPS3A, RRAGB, RRAS, RRM1, RRM2, RRP1B, RRP36, RRS1, RSU1, RTF2, S100A13, SACK1G, SAP30, SAR1A, SAR1B, SCAF4, SCAF8, SCARB2, SCARF2, SCO2, SCP2, SCYL2, SDC4, SDCBP, SDE2, SDF4, SDR39U1, SEC16A, SEC24C, SEC61A2, SEC62, SECISBP2, SEL1L3, SEMA3C, SEMA6A, SENP1, SEPTIN5, SERF2, SERPINA1, SERPINB8, SERPINE1, SERPINE2, SERPINF1, SERPINH1, SERPINI1, SETD3, SETDB1, SF1, SF3B5, SFT2D3, SFXN4, SGCE, SGTA, SGTB, SH3GL1, SH3RF1, SHKBP1, SIAE, SIKE1, SIL1, SINHCAF, SIPA1L1, SIRT7, SIVA1, SIX5, SKA1, SKA2, SKIC2, SLAIN2, SLC16A1, SLC1A4, SLC24A2, SLC25A19, SLC25A21, SLC25A4, SLC25A5, SLC25A6, SLC2A6, SLC30A1, SLC30A6, SLC35B2, SLC38A7, SLC39A1, SLC39A11, SLC4A1AP, SLC4A4, SLC7A11, SLC9A6, SLC9A7, SLCO4A1, SMAD3, SMCO1, SMG7, SMG9, SMPD4, SNCA, SNF8, SNIP1, SNRPC, SNTB2, SNU13, SNX18, SNX29, SNX3, SNX7, SNX8, SORBS1, SOS1, SP1, SP4, SPAG5, SPARC, SPART, SPATS2L, SPCS2, SPINDOC, SPOP, SPP1, SPPL2A, SPTBN1, SPTLC2, SQLE, SQSTM1, SREBF1, SREBF2, SRFBP1, SRGAP1, SRP19, SRP68, SRPK2, SRRM2, SRSF12, SRSF4, SRSF6, SSU72, STAM2, STARD3, STARD7, STAT1, STAT3, STAT4, STEAP3, STK10, STK38L, STOM, STON1, STRADA, STRN3, STT3A, STX12, STX5, STX7, SUCO, SUMO2, SUN1, SUN2, SUPV3L1, SURF6, SUSD1, SVIP, SYMPK, SYNE2, SYNJ2, SYNJ2BP, SYT10, SZRD1, TACC2, TADA1, TADA2B, TAF15, TAF5, TAF6L, TAF7, TAFA4, TANGO6, TAOK1, TARDBP, TARS2, TARS3, TAX1BP1, TBC1D10A, TBC1D13, TBC1D5, TBC1D8B, TBL1X, TBL1XR1, TCEAL4, TCOF1, TDRD7, TECR, TENT4B, TEX30, TFAP4, TFB2M, TFCP2, TGFBI, TGFBR2, TGOLN2, TGS1, THBS4, THEM4, THRAP3, TIMCC, TIMM17A, TIMM23, TIMP1, TIMP2, TK1, TLK1, TLK2, TM7SF3, TM9SF3, TMA16, TMCC1, TMED1, TMED4, TMED9, TMEM102, TMEM214, TMEM40, TMEM9, TMPPE, TNFAIP2, TNFAIP3, TNFAIP6, TNFRSF1A, TNIP1, TNRC6A, TNS1, TNS3, TOMM20, TOMM34, TOP1, TOP2A, TOP3B, TPCN2, TPGS1, TPST1, TPT1, TPX2, TRAF7, TRAPPC1, TRAPPC13, TRAPPC14, TRAPPC3, TRAPPC4, TRAPPC6A, TRDN, TRIM25, TRIM37, TRIM4, TRIM44, TRIM47, TRIM5, TRIP11, TRMT1, TRMT44, TRMT61B, TRPS1, TSC22D1, TSC22D2, TSC22D4, TSEN2, TSEN34, TSPYL1, TSPYL2, TSSC4, TTC33, TTC38, TTC5, TTC7A, TTF1, TTLL12, TUBA1C, TUBGCP3, TUBGCP4, TUBGCP5, TULP3, TXNDC17, TYW3, UAP1, UBA52, UBAC1, UBAP2, UBAP2L, UBE2A, UBE2R2, UBE2T, UBIAD1, UBL5, UBN2, UBOX5, UBP1, UBR4, UBR5, UBXN7, UCK1, UGCG, UGDH, UIMC1, UMPS, UNC45A, UPF3B, UQCC1, UQCC3, URB1, USP11, USP15, USP3, USP42, UTP18, UTP3, VAPB, VASN, VCAN, VGF, VIPAS39, VPS13B, VPS26C, VPS29, VPS35L, VPS45, VPS54, VRK2, VWA1, VWA5A, WARS1, WASHC4, WBP11, WDR19, WDR37, WDR54, WDR87, WIPI2, WIZ, XPO7, XPR1, XRCC4, XRCC6, XTBD1, YAE1, YARS2, YBEY, YES1, YIF1B, YIPF5, YOD1, YTHDC1, YTHDF2, ZBTB1, ZBTB7A, ZC2HC1A, ZC3H11A, ZC3H8, ZC3HAV1, ZDHHC13, ZFP36L2, ZFP91, ZFYVE16, ZFYVE21, ZFYVE26, ZFYVE27, ZNF280C, ZNF280D, ZNF362, ZNF428, ZNF48, ZNF592, ZNF609, ZNF622, ZNF638, ZSCAN29, ZWINT, ZYX

Column: PMIC-21-2000279-s005.xlsx-List_of_DAPs-Unnamed_5
Genes (482): A2M, ACE2, ACTG1, ACTR8, ADD3, AFP, AGAP3, AGTRAP, AHSG, AKAP9, AKR1B1, AKR1B10, AKR1C1, AKR1C3, ALB, ALDH1A1, ALDH1A2, ALDH1A3, ALDH3A1, ALDH6A1, AMFR, AMOT, ANAPC5, ANKRD17, ANKRD54, ANO10, ANXA1, ANXA3, ANXA4, APAF1, APOB, APOC3, APP, ARF6, ARG2, ARHGAP1, ARHGEF2, ARID3B, ARID4B, ARL6IP4, ARMC9, ASF1B, ASNSD1, ATAD2, ATF7IP, ATG9A, ATL3, ATP6AP2, ATP6V1F, ATXN3, ATXN7L3B, AURKA, AURKB, BASP1, BCS1L, BIRC5, BLOC1S5, BLVRB, BOD1, BRD2, BTAF1, BTF3, BUB1B, C19orf33, C1orf198, C9orf40, C9orf78, CA8, CAPN2, CASP2, CAV1, CAV2, CAVIN1, CBR3, CCAR1, CCDC117, CCDC12, CCDC6, CCDC85C, CCNA2, CCNK, CD44, CDC123, CDC42EP1, CDC73, CDCA8, CDK5RAP1, CDK6, CDKN2A, CENPF, CENPM, CEP55, CFAP298, CHD8, CHEK1, CHURC1, CKB, CKS1B, CKS2, CLCN7, CLIP1, CMTM3, CNN2, CNN3, CNOT1, CNOT8, COA4, COMMD9, COQ6, COTL1, COX6B1, CPPED1, CPS1, CRIP2, CRIPT, CSNK1E, CSNK2A2, CSRP1, CTR9, CYP51A1, DAXX, DCBLD2, DDX56, DENND2C, DHFR, DHX8, DLGAP5, DMAC1, DNAAF10, DPCD, DPYSL2, DSN1, DSP, DSTN, DTL, DUSP3, EFHD1, EFNB1, EGFR, EHD1, EHD2, EHMT2, EIF4EBP1, EIF4ENIF1, EIF4G1, ELP2, ENO2, ENSA, EPB41, EPHA2, ESS2, FADS1, FAM162A, FAM32A, FANCD2, FAR1, FBRS, FBXO7, FCF1, FDFT1, FDX1, FGG, FHOD1, FKBP8, FLNA, FLNB, FLYWCH2, FN1, FN3K, FOXC1, FYTTD1, G6PD, GABPA, GATAD2B, GC, GEMIN6, GLE1, GLUL, GM2A, GNAI1, GOLGA3, GOLM1, GOSR2, GPI, GPT2, GPX4, GRN, GSE1, GSN, GSTM2, GTF2A2, H1-10, HAUS4, HDAC1, HELLS, HERC2, HK2, HLA-A, HLA-B, HLA-C, HLA-G, HMCES, HMGA1, HNRNPA1, HOOK1, HPGD, HSBP1, HSPA2, HSPB1, HTATIP2, HTRA1, IK, IL18, INPPL1, IQGAP2, IQGAP3, IRAK1, IRF2BP2, ITGA3, ITGA5, KDM1A, KDM3B, KDM5C, KIF15, KIF1A, KIF20A, KIF22, KLRG2, KRT18, KYNU, LAMTOR5, LDB1, LGALS1, LGALS3, LIN9, LIPA, LMNA, LPP, LRRFIP1, LSG1, LSM2, LTF, MAGED1, MAGED2, MAGOHB, MAIP1, MAP1B, MAP3K7, MCM4, ME1, MED15, MED27, METAP2, MFAP1, MGST1, MID1IP1, MISP, MKI67, MLF2, MORC4, MORF4L1, MORF4L2, MRFAP1, MTDH, MTM1, MTR, MVP, MYO1B, MYOF, MZT1, MZT2B, NAMPT, NBDY, NDC80, NEDD4, NF1, NFKB2, NIP7, NNMT, NOL7, NOP10, NQO1, NRCAM, NSA2, NSUN6, NT5DC2, NUP153, OPA3, ORC6, OTUD5, PBX1, PBXIP1, PC, PCLAF, PCLO, PCNT, PDCD4, PDCD5, PFKP, PHF10, PHF8, PI4KA, PINX1, PIWIL4, PLD3, PLK1, PNKD, POLA2, POLR1F, POLR2A, POLR2B, POLR2C, POLR2F, POLR2K, POMP, PON2, POR, PPP1R14B, PPP2CA, PPP4C, PPT1, PRCC, PRR3, PRRC2C, PSAP, PTCD1, PTDSS1, PTGR1, PTK7, PTPN13, PTPN2, PTPRF, PTRH2, PURA, QKI, QRICH1, R3HDM1, RAB32, RAB4A, RABEP1, RAD1, RAD51AP1, RADX, RB1, RBM23, RBM3, RNF181, RNF40, RPAP1, RPL31, RPL7L1, RPUSD3, RRBP1, RSRC2, S100A10, S100A16, S100A4, SACS, SALL2, SAMHD1, SARS2, SCAMP4, SCCPDH, SCD, SDE2, SEC24A, SEPTIN9, SERINC1, SERPINE1, SERPINF2, SFN, SH2D3A, SIN3A, SKP2, SLC25A3, SLC3A2, SLIT2, SMARCA4, SMARCC1, SNAP29, SNAPIN, SNCA, SNRNP200, SNUPN, SNX15, SON, SP1, SPART, SPC25, SPDL1, SPEN, SPG7, SPPL2A, SPR, SQOR, SQSTM1, STAG2, STARD7, STAT1, STMN1, STOM, STRN, STX5, SUN2, SYNE1, SYPL1, TAF7, TAF9B, TAOK1, TCEAL4, TFAP4, TGM2, TIMELESS, TIMM13, TIMM17A, TIMM17B, TIMM8B, TJP1, TKT, TM4SF1, TM9SF3, TMCO1, TMEM11, TMEM201, TNFRSF10A, TOX4, TP53BP2, TP53I3, TPD52L1, TPM1, TPM4, TPP1, TPX2, TRAM1, TRIM11, TRIM16, TRIM4, TRIP11, TRMT1L, TSR3, TTC38, TTC4, TUBB3, TUT4, TXNDC15, TXNRD1, TYMS, UBE2A, UBE2C, UBE2E1, UBE2S, UBE2T, UBL5, UBQLN2, UBR5, UCK2, UGDH, UHRF1, UROD, USF1, USP22, USP28, USP48, VPS13D, VPS51, WAC, WDR33, XPC, XPO6, YEATS2, YWHAE, ZC3H11A, ZFAND6, ZHX1, ZMAT2, ZNF24, ZNF281, ZNF703, ZNF768, ZNHIT6, ZWINT, ZZEF1

Column: PMIC-21-2000279-s005.xlsx-List_of_DAPs-Unnamed_6
Genes (838): ABCD1, ABHD10, ABRAXAS1, ACP2, ACVR1, ADGRB3, ADGRG1, AFAP1, AGO1, AGTRAP, AKAP17A, AKTIP, ANAPC4, ANGPTL4, ANGPTL6, ANKRD26, ANKRD44, ANKRD49, AOX1, AP5B1, AP5Z1, APOE, AQP3, AQP4, ARF4, ARF5, ARHGAP10, ARHGAP31, ARHGAP32, ARL3, ARMC8, ARPP19, ART4, AS3MT, ASCC2, ATAT1, ATG9A, ATP5F1D, ATP5PF, ATP5PO, ATP6V1D, ATP6V1F, ATPAF1, ATR, B2M, B3GALT6, B4GALT3, B4GAT1, BASP1, BBX, BCAP29, BCL3, BCOR, BHLHE40, BICRA, BID, BLOC1S1, BLOC1S3, BLTP3A, BMAL1, BNIP3, BORCS7, BPIFA2, BRF1, BRIX1, BRK1, BSDC1, C11orf96, C12orf57, C1orf116, C1orf50, C2orf76, C3, C5orf22, C6orf132, C6orf47, CA9, CAB39, CACTIN, CALR, CAMSAP2, CAPN5, CAPZA1, CARD19, CASP8, CASTOR2, CAV1, CBLL1, CBX2, CCDC8, CCDC81, CCDC88A, CCDC88C, CCDC90B, CCN2, CD46, CD59, CD81, CDC16, CDC26, CDR2L, CEACAM5, CEACAM6, CENPF, CEP128, CEP135, CEP152, CEP41, CEP55, CEP85, CERS4, CERS6, CGGBP1, CHCHD4, CHLSN, CHMP5, CHORDC1, CIAO2B, CIRBP, CISD1, CIZ1, CLDN18, CLDN6, CLDN7, CNBP, CNN2, CNTN1, COA3, COA7, COG8, COL21A1, COL8A1, COLGALT1, COMMD2, COQ10A, CORO1B, COX14, COX7A2, COX7C, COXFA4, COXFA4L2, CP, CPSF4, CPTP, CRABP2, CREG1, CRIP1, CRIP2, CRIPT, CS, CSNK1E, CSRP1, CSTB, CTNNBIP1, CTSA, CTSE, CTSO, CTTN, CXCL17, CXXC5, CYP26B1, CYP2S1, DAAM2, DCAF8, DDX19B, DEGS1, DELE1, DENND3, DERL2, DGKZ, DHRS7, DHRSX, DHX37, DIPK1B, DKK3, DMD, DNAJA4, DNAJC14, DNAJC15, DNAJC30, DNMBP, DOCK8, DOK1, DPAGT1, DPY19L1, DROSHA, DTX2, DUS1L, DUSP6, DVL2, DXO, DYNC1I2, DYSF, E4F1, EARS2, EDEM1, EFHD1, EFHD2, EIF4E2, ELF1, ELMOD2, ELOVL1, ELP4, ENO2, ENPEP, ENTR1, EPB41L2, EPC2, EPHA2, ERCC5, ERICH1, ERO1A, ESD, ESS2, ETFA, EVA1A, EVC, FAF1, FAM107B, FAM120C, FAM169A, FAM76A, FAM89A, FASTKD1, FAT4, FBH1, FBLL1, FBRSL1, FBXL4, FBXO31, FCHSD1, FDPS, FHIP2B, FIBP, FIG4, FKBP7, FKBP8, FKBP9, FN3K, FNIP2, FNTA, FNTB, FOCAD, FOXJ3, FPGT, FRMD4A, FUCA2, FUS, G3BP1, G3BP2, GAB1, GALNT5, GAR1, GAREM1, GCLM, GDPD3, GEMIN2, GEMIN6, GET4, GFPT1, GGCX, GGH, GGPS1, GINS4, GLCE, GLO1, GLTP, GNG5, GOLPH3, GOLPH3L, GORAB, GORASP1, GORASP2, GPATCH11, GPATCH4, GPCPD1, GPNMB, GRK6, GRPEL2, GSKIP, GSPT2, GSTT2B, GTF2IRD1, GTPBP3, H1-0, H1-2, H2AC14, H2AC20, H2AC21, H2AX, H2BC12, H2BC14, H2BC15, H2BC26, H2BC5, H2BC9, HABP4, HAT1, HAUS4, HCCS, HDAC2, HDDC3, HDGF, HDGFL3, HDHD2, HELZ, HIGD1A, HILPDA, HKDC1, HLA-DPB1, HLA-DQB1, HMGA2, HMGCL, HMGN2, HMGN3, HMGN5, HMGXB4, HNRNPA1L2, HPDL, HPS1, HSD3B7, HSPA13, HSPA2, HYDIN, ICA1, ID1, IFI30, IFT57, IGF2, IGFBP4, IGFBP5, IGFL2, IGSF10, INAFM2, ING2, INIP, INPP5A, INPP5F, INS, INTS5, IRF3, IRF6, IRX2, ITGB4, ITM2C, ITPK1, JPT1, KAT7, KDM3A, KGD4, KIF18B, KIF22, KLF16, KYAT1, L3MBTL3, LACTB, LACTB2, LAMB4, LAMP2, LAMTOR5, LARP4, LATS1, LCOR, LIG1, LIPA, LIPH, LMAN2, LMAN2L, LPCAT2, LPIN2, LPIN3, LRIF1, LRRC8D, LRRK2, LSM6, LTV1, LYRM4, M6PR, MACO1, MAD2L1, MAFK, MAL2, MALT1, MANBAL, MAOB, MAP4, MAPKAPK2, MARCKS, MARCKSL1, MARK2, MAU2, MAVS, MBIP, MBTPS1, MCOLN3, MCRIP2, MDH2, MED10, MED14, MED27, MED31, MED6, MEF2D, MEN1, MFAP2, MFSD1, MGA, MGST1, MGST2, MGST3, MICU2, MIEN1, MIER1, MINK1, MISO1, MMAB, MOSPD2, MPC2, MREG, MRPL32, MRPL49, MRPL54, MRPS11, MRTFB, MSLN, MSRB1, MTFR1L, MTLN, MTMR10, MTMR12, MTMR3, MVK, MYH14, MYL6, MYO1B, MZT2A, NAPA, NCOA4, NDUFA1, NDUFA10, NDUFA11, NDUFAB1, NDUFAF1, NDUFAF6, NDUFV3, NEB, NF1, NFKBIE, NFYA, NFYB, NHSL1, NKX2-1, NME1, NMNAT1, NMU, NOMO3, NOP53, NPC2, NPRL2, NPRL3, NRCAM, NRGN, NSD1, NSDHL, NSMCE2, NT5DC3, NTPCR, NUDT16L1, NUDT19, NUDT3, NUP42, NXNL1, OR6C65, OSBPL2, OTULIN, OXA1L, PAFAH1B1, PAK6, PAXIP1, PCBP3, PCDHB3, PCSK9, PDCD7, PDE6D, PDPR, PEX14, PEX16, PFKFB1, PFN2, PGK2, PHACTR2, PHC3, PHF21A, PHOX2B, PIAS4, PIGK, PIN4, PLEKHA3, PLGRKT, PLPP2, PLPP6, PLXNA3, PLXNC1, PLXND1, PM20D2, PNCK, PNPLA2, POFUT2, POLG2, POLR1F, POLR2M, POMGNT2, POMT1, POTEE, PPARD, PPIAL4A, PPP1CC, PPP1R13B, PPP1R13L, PPP1R1B, PPP6R2, PRCC, PRDX3, PRDX4, PRKAB2, PRKAR1B, PRMT1, PRR14L, PRXL2A, PSMB2, PSMD10, PSMD8, PTBP1, PTGR3, PTPN9, PTPRA, PUM2, PWWP2A, PXYLP1, PYGL, R3HCC1, R3HDM1, RAB17, RAB27B, RAB34, RAB3A, RABIF, RALGAPA2, RASA2, RB1CC1, RBBP4, RBM14, RBM3, RBX1, RCL1, RCN1, RDH10, RELL1, REPS1, RER1, RERE, REST, REXO2, RGS12, RHBDD3, RIF1, RIT1, RMND1, RNF114, RNF138, RNF149, RNF169, RNF185, RNF214, RNF25, RNFT1, RP9, RPGRIP1, RPL14, RPL15, RPL27A, RPL29, RPL30, RPL34, RPL37A, RPL39, RPL7A, RPL9, RPP21, RPS10, RPS11, RPS13, RPS18, RPS23, RPS24, RPS26, RPS27L, RPS6KA4, RPUSD4, RRAGC, RRAS, RRP36, RRP7A, RTN3, RTN4IP1, RYR3, S100A13, S100P, SAMD4B, SAR1A, SAR1B, SDC1, SDHA, SDHAF4, SDHD, SDR16C5, SEC11C, SELENOI, SELENOK, SELENOW, SEMA3C, SEPHS1, SERF2, SERP2, SET, SH3BP5, SHTN1, SIKE1, SKIC8, SLAIN2, SLC12A8, SLC16A1, SLC16A3, SLC25A11, SLC25A36, SLC25A40, SLC27A3, SLC34A2, SLC35E1, SLC39A7, SLC67A2, SLC9A1, SLC9A2, SLPI, SLU7, SMARCAD1, SMCR8, SMG7, SMIM13, SMPDL3A, SMTN, SMYD2, SNRNP27, SNRPC, SNRPD3, SNU13, SNX13, SNX14, SNX16, SNX21, SNX25, SNX3, SNX33, SNX7, SNX8, SOD2, SOD3, SORT1, SOWAHB, SPCS1, SPIDR, SPPL2A, SRP14, SRP72, SRPX2, SRRT, SRSF5, SSBP2, SSR1, SSR3, SSU72, ST3GAL5, ST6GALNAC1, STAM2, STBD1, STK39, STRN3, STS, STX16, STX18, SUCLG1, SUMO3, SURF1, SURF2, SYF2, SYNGR2, SYPL1, SYT2, TAB3, TAF3, TAF5L, TAMM41, TANC2, TAX1BP3, TCF25, TCHP, TCN2, TCP11L1, TDRD3, TECPR1, TELO2, TFF3, TFPT, TGOLN2, THADA, THOP1, TIMM10, TIMM17B, TM2D1, TM7SF3, TMC6, TMED1, TMED2, TMED5, TMEM11, TMEM127, TMEM184C, TMEM205, TMEM245, TMEM59, TMEM63B, TMEM87B, TMEM94, TMSB4X, TMTC2, TMTC4, TMUB1, TNIP1, TNRC6B, TOM1, TOMM7, TOP2A, TOR1AIP2, TOX4, TPBG, TPD52, TPRKB, TPRN, TPX2, TRAM1, TRAPPC2B, TRAPPC2L, TRIO, TRIQK, TRIR, TRMT112, TRMT13, TSC22D4, TSLIG2, TSPAN6, TSPAN9, TTC1, TTC14, TTC19, TTN, TUBA1B, TUBB2A, TUBGCP4, TUSC3, TXNDC17, TXNRD3, TYW1B, UBA52, UBE2D3, UBE2E2, UBL5, UBTD2, UFD1, UIMC1, UQCC1, UQCRQ, USE1, USP54, UTP25, VAMP3, VAMP7, VANGL2, VGLL4, VMP1, VPS26C, VPS8, WASF3, WBP4, WDR12, WDR45, WDR7, WIF1, WRN, WWC1, WWTR1, YBEY, YIPF3, YWHAZ, ZBTB14, ZC3H12C, ZFAND1, ZFP36L2, ZFP41, ZFP82, ZMPSTE24, ZNF14, ZNF185, ZNF236, ZNF25, ZNF319, ZNF438, ZNF446, ZNF462, ZNF48, ZNF524, ZNF579, ZNF587, ZNF611, ZNF649, ZNF655, ZNF66, ZNF675, ZNF696, ZNF710, ZNF770, ZNF776, ZNF8, ZNF805, ZNF808, ZNF888, ZRANB2, ZSCAN12, ZSCAN26

Column: PMIC-21-2000279-s005.xlsx-List_of_DAPs-Unnamed_9
Genes (623): A2M, ABCB6, ABCE1, ABHD14B, ACAA2, ACADVL, ACAT1, ACO1, ACO2, ACOT7, ACP1, ACP5, ACTA2, ACTN1, ACTN4, ACTR2, ACTR3, ADD1, ADD2, ADH1B, ADH5, AGER, AGFG1, AGRN, AHCY, AHNAK, AHSP, AK2, AKR1A1, AKR1C1, AKR1C3, ALAD, ALDH2, ALDOC, ALOX5AP, AMBP, ANK1, ANP32A, ANXA1, ANXA11, ANXA2, ANXA3, ANXA4, ANXA5, ANXA6, AOC3, AP1B1, AP2A2, AP2M1, AP2S1, APCS, APOA2, APOC3, APOD, APOL1, ARCN1, ARG1, ARHGDIB, ARPC4, ASAH1, ASAP1, ATG3, ATIC, ATL3, ATP5F1A, ATP5F1B, ATP5F1C, ATP5PB, ATP5PD, ATP5PF, ATP6V1B2, ATP6V1C1, AZGP1, B2M, BANF1, BCAM, BLVRB, BOLA2, BPGM, BROX, C1QB, C1QC, C7, C8A, CA1, CA2, CAB39, CACNA2D1, CALM3, CALR, CANX, CAPG, CAPN2, CAPNS1, CAPZA2, CARHSP1, CARS1, CASP3, CAST, CAT, CAVIN1, CAVIN2, CBR1, CCT8, CD14, CD44, CD47, CD55, CDC37, CDC42, CDH13, CES1, CFH, CHORDC1, CKB, CLASP2, CLIC4, CLTC, CMPK1, CNBP, CNDP2, CNN2, CNN3, CNRIP1, COASY, COG3, COL12A1, COL14A1, COL1A1, COL1A2, COL4A2, COL6A1, COL6A2, COL6A3, COPA, COPB1, COPB2, COPG1, COQ8A, CORO1B, CORO7, CP, CPN2, CPNE1, CPNE3, CPT2, CRK, CRLF3, CS, CSE1L, CSRP1, CSTB, CTSA, CTSD, CTSG, CTSH, CUL1, CUL2, CUL3, CYB5R3, CYRIB, DAZAP1, DBI, DCTN3, DDT, DEFA3, DES, DHX9, DLD, DMTN, DNAJC9, DNM1L, DPP3, DPT, DPYSL2, DPYSL3, DSTN, DYNC1H1, DYSF, ECH1, ECHDC1, ECHS1, EEF1A1, EEF1B2, EEF2, EFEMP1, EFHD2, EHD1, EHD2, EHD3, EIF3C, EIF3J, EIF3M, EIF4A2, EIF4E, EIF4G2, EIF4H, EIF6, ELN, ENDOD1, ENO2, ENSA, EPB41, EPB41L2, EPB42, EPHX1, EPS8, ERP44, ETFA, ETHE1, EZR, F13A1, F9, FABP5, FBLN1, FERMT3, FHL1, FIS1, FKBP1A, FKBP4, FLNA, FLNB, FLOT1, FLOT2, FN1, FNBP1L, FSCN1, FTH1, G3BP1, GANAB, GAPVD1, GCA, GCLC, GDI1, GDI2, GIMAP8, GLMN, GLO1, GLRX, GLS, GMFB, GMPPA, GMPR2, GNAI2, GNAI3, GNAQ, GNAS, GNB1, GNB2, GOT1, GOT2, GPD2, GPX1, GSTK1, GSTO1, GSTP1, GYPA, H2AC14, H2BC14, H3-3A, H4C1, H6PD, HADH, HADHA, HAGH, HBB, HBD, HDGF, HK1, HMGCL, HNRNPA2B1, HNRNPA3, HNRNPC, HNRNPD, HNRNPF, HNRNPH1, HNRNPH3, HNRNPU, HP, HP1BP3, HPRT1, HPX, HSD17B10, HSP90B1, HSPA2, HSPA5, HSPA8, HSPB1, HSPB6, HSPD1, HSPG2, HYOU1, IAH1, IDH2, IFITM1, IGLL5, IMMT, IPO9, IQGAP1, IQGAP2, IST1, ITGB1, ITGB2, ITIH2, ITIH3, ITIH4, JCHAIN, KCTD12, KHSRP, KIF5B, KTN1, LAMA5, LAMB1, LAMB2, LAMC1, LASP1, LCP1, LDHB, LGALS1, LGALS3, LMNB1, LOC102724594, LRG1, LRRFIP1, LSM4, LTBP2, LUM, LXN, LYZ, MACF1, MAOB, MAP2K3, MAP4, MAPK3, MAT2A, MCAM, MDH2, MFAP4, MGST1, MLEC, MMP8, MRC1, MSN, MT-CO2, MTCH2, MTHFD1, MTPN, MTURN, MX1, MYH10, MYH11, MYH14, MYH9, MYL1, MYL12A, MYL6, MYO1C, NARS1, NAXE, NCBP1, NCEH1, NCK1, NDUFA12, NDUFS1, NDUFS3, NID1, NID2, NIT2, NNT, NPEPPS, NSFL1C, NUMA1, NUTF2, OGN, OLA1, OTUB1, OXSR1, P4HB, PA2G4, PABPC1, PAFAH1B3, PAICS, PALM2AKAP2, PARVA, PBXIP1, PCBD1, PCBP2, PDHB, PDIA3, PDIA6, PDLIM1, PDXK, PECAM1, PEX19, PGAM1, PGM1, PGP, PHB1, PHB2, PICALM, PIP4K2A, PKLR, PKM, PKN1, PLEC, PLIN4, PLPBP, PLS3, PMM2, POR, PPA1, PPIA, PPIB, PPL, PPM1B, PPP2CA, PPP2R1A, PRDX1, PRDX2, PRDX3, PRDX5, PRDX6, PRELP, PREP, PRKAR1A, PRKCSH, PRKDC, PRMT5, PRNP, PRXL2A, PSAP, PSMA1, PSMA3, PSMA5, PSMA7, PSMB2, PSMB4, PSMB5, PSMB6, PSMC1, PSMC2, PSMC5, PSMD11, PSMD2, PSMD3, PSMD9, PSME1, PSMF1, PSMG1, PTBP1, PTPN11, PTPN6, PTPRC, PYGL, QDPR, RAB11B, RAB14, RAB1A, RAB35, RAB7A, RAB8A, RAB8B, RABEP1, RAC1, RACK1, RAD23A, RAD23B, RALA, RAN, RBX1, RCSD1, RDX, REXO2, RHOA, RNPEP, RO60, RPL12, RPL15, RPL18, RPL24, RPL28, RPL3, RPL36, RPL4, RPL5, RPL9, RPS12, RPS2, RPS21, RPS27A, RPS4X, RPS5, RPS7, RPS8, RPSA, RRAS, RRBP1, RSU1, RUVBL2, S100A11, S100A6, S100A9, SAMHD1, SCFD1, SCRN2, SEC13, SEC24C, SEPTIN11, SEPTIN2, SEPTIN9, SERPINA1, SERPINA3, SERPINB1, SERPINB6, SERPIND1, SERPINH1, SFPQ, SFTPA1, SFTPB, SH3BGRL3, SIRT2, SKP1, SLC12A7, SLC25A24, SLC25A5, SLC29A1, SLC2A1, SLC4A1, SNCA, SND1, SNX5, SOD1, SORBS1, SORBS2, SORBS3, SORD, SPTA1, SPTAN1, SPTB, SPTBN1, SRP14, SRSF2, SSB, SSR1, ST13, STAT1, STAT3, STIP1, STMN1, STOM, STOML2, STRAP, SULT1A1, SYNCRIP, TAGLN2, TALDO1, TARS1, TBCB, TCOF1, TCP1, TGFBI, TJP1, TKFC, TLN1, TMED2, TMED7, TMOD1, TMSB10, TMX1, TNS1, TNXB, TPD52L2, TPM3, TPM4, TPP2, TRIM25, TRIM28, TTR, TUBA1B, TUBB, TUBB4B, TUFM, TXN, TYMP, UBA6, UBE2K, UBE2V1, UBQLN1, UBR4, UBXN1, UFM1, UGGT1, UQCRB, UQCRC1, UQCRC2, UQCRFS1, USP14, USP15, USP9X, UTRN, VAMP7, VARS1, VASP, VAT1, VCAN, VCL, VDAC1, VDAC2, VDAC3, VIM, VPS35, VPS4A, VTA1, VTN, VWF, WASHC2A, WBP2, WDR1, XPO7, YARS1, YBX3, YWHAB, ZYX
